Paper: PMC11705967
Gene lists read by software from the paper's tables and supplementary files (Rummagene). Names were converted to human gene symbols, whatever the organism studied; row order is not kept.

Column: ndt-21-15.nxml-Table_2-Gene
Genes (6): C2, MT-ATP6, MT-CYB, MT-ND2, MT-ND4, MT-ND5
